Source: Rummagene, which extracts columns of genes from supplementary tables. Genes are given as human symbols even where the study used another organism, and not in the table's order.

Genes (215): ABI3, ACAP1, ADA2, ADAM12, ADGRA2, ADGRL4, ADSS1, AEBP1, AIF1, AKNA, ALPK3, ARHGAP30, ARHGAP9, ARHGEF6, ASH1L, ASPM, ASXL2, ATP5F1D, ATP5F1E, BIN1, BTN3A1, BTN3A3, BUD31, C1QA, C1QB, C1QC, C3AR1, CACNB1, CAP2, CD2, CD37, CD3E, CD4, CD48, CD52, CD53, CD6, CD74, CD93, CDC123, CDH5, CENPF, CEP350, CFL2, CLEC14A, CMYA5, COL1A1, COL1A2, COL3A1, COL4A1, COL5A1, COL5A2, COL6A1, COL6A2, COL6A3, COPS9, CORO1A, CRYAB, CSF1R, CYBB, CYTH4, CYTIP, DES, DHRS4L2, DIPK2B, DMPK, DNAJC13, DOCK2, DOCK8, DOK2, EDF1, EEF1A2, EMP1, ERCC6L, EVI2B, EXOSC4, FAM174C, FAM78A, FCER1G, FCGR3A, FCMR, FERMT3, FGR, FHL1, FLNC, FMNL1, FPR3, FYCO1, GIMAP4, GIMAP5, GIMAP6, GIMAP8, GLT8D2, GPSM3, HAVCR2, HLA-DMA, HLA-DMB, HLA-DPA1, HLA-DPB1, HLA-DRA, HLA-DRB1, HSPB6, IFI30, IFIT1, IFIT3, IKZF1, IL10RA, IL16, IL2RB, IRF8, ITGAL, ITGAX, ITGB2, JCAD, KIF11, KIF20B, KIF4A, KNTC1, KRT78, LAIR1, LAMA4, LAPTM5, LAT2, LCK, LCP2, LILRB4, LIMCH1, LRRC15, LTB, MB, MEF2C, MICOS13, MS4A6A, MS4A7, MXRA8, MYL9, MYO1F, MYOM3, NCKAP1L, NDUFA11, NDUFA13, NDUFA2, NDUFB7, NEB, NEXN, NID2, OAS2, OAS3, OBSCN, OLFML2B, OLFML3, PADI2, PCOLCE, PDE4DIP, PDGFRB, PDLIM3, PFKM, PIK3R4, POC1A, PPP1R16B, PREX1, PTPN2, PTPRC, PTPRCAP, RASAL3, RCAN2, REST, RFXANK, RNASE6, RYR1, SAMSN1, SASH3, SCEL, SEH1L, SELL, SELPLG, SLA, SLAMF8, SLC25A4, SLC7A7, SLCO2B1, SORBS1, SPARC, SPEG, SPI1, SPN, SPTB, STAC3, SURF2, SVIL, SYNM, SYNPO2, TAGLN, TAOK1, TBXAS1, TIE1, TIMELESS, TIMP2, TMEM14B, TMEM176A, TMEM176B, TMOD1, TNNI1, TNNT1, TNNT3, TPM2, TRAIP, TTN, TYROBP, UQCR11, UQCRQ, USP13, WAS, WIPF1, ZNF593
Column: 41467_2019_9990_MOESM4_ESM.xlsx-Sheet1-id
Caption: single-cell RNA-seq data to validate the deduced cell types within this tumor environment (Fig. **2**)  Supplementary Data 2

Paper: PMC6525259
